Paper: PMC9587737
Source: Rummagene, which extracts columns of genes from supplementary tables. Genes are given as human symbols even where the study used another organism, and not in the table's order.

Column: ccid-15-2211.nxml--Variables
Caption: with age and progesterone (p <0.05), and positively association with follicle-stimulating hormone (p <0.05) (**Table 6**)  Correlation Analysis Between Hormone Level and Acne GradeAgeFSHLHE2PTPRLA/E
Genes (5): BRD2, OCA2, PLOD1, PRL, TBXT
